Gene lists read by software from the paper's tables and supplementary files (Rummagene). Names were converted to human gene symbols, whatever the organism studied; row order is not kept.

Genes (455): POLR3D, CRYZ, ZFP14, GNAQ, CRYBB2, APBB3, MCPH1, YME1L1, ZNF467, OXER1, C1orf74, LRRC8D, PATE2, INTS12, CBR1, NKX3-2, THNSL2, ECSCR, UBE2G2, ST3GAL2, ZNF738, CD52, RBBP7, RIPK2, MARCHF6, NR2C2AP, CEP44, RAB11B, MYL5, SLC25A17, BLTP3A, MAOA, CSRNP1, DHCR7, NDUFAF7, FBXO7, CLASRP, HNRNPU, GOT2, DNAJC30, ARHGEF10, AGAP4, KRABD3, FAHD2B, MAEA, SRP54, COASY, FAM171A1, SLC9A5, NPY5R, SHOC1, ARIH2, HACD4, NOAZFP, UQCR10, KLHL4, OTUD4, ZNF430, SLC35E4, FREM2, CDRT4, TTC12, ARL14EP, EXOSC6, CD19, CANX, PIP4K2B, PRDM10, SULT1A3, FAIM, MBTD1, SEC23IP, GPHRB, CHAC1, FAF1, PJVK, NAT14, CAPN13, DMAC1, NRP2, RAD23B, TP53RK, CDK3, DCLRE1C, SLC9A6, DOCK6, ESYT3, ALPP, DYNLL2, WARS1, NHLRC2, NSMF, FAM86B1, ATP6V1H, CYTH2, AMH, UPK3BL1, TAF7, UBE2L6, ZNF786, MX1, TTLL5, ZMYND12, NET1, ZNRD2, ZNF502, DCAF13, RSRC1, SLC13A4, CCDC177, CDK2, CTR9, SLC25A25, WTAP, POLN, C17orf58, NOS1AP, HEATR6, PYCR2, OGFOD1, DAPP1, TMEM87A, TBC1D23, RANGAP1, KEL, ZNF585A, GOLGA8B, MATN3, TMEM41A, MELTF, MAVS, MZT2A, HCN3, CSNK2B, UBA5, NOMO3, AFTPH, TMEM150A, DKKL1, LDHC, CPXM1, ZNF177, HAT1, SRGAP2, GATAD1, EHHADH, PXMP2, TMEM63A, TTC5, FTCD, SPCS1, GNL1, ODF2L, DNPH1, AK2, SLC17A7, SLC67A2, SPINK5, CDPF1, IRF7, ZNF622, GPN2, SLC4A5, MCMDC2, APCDD1, BTAF1, SIMC1, ZNF827, RABIF, CENPE, VCF2, M1AP, ATP11C, EIF2S3, ONECUT1, HIPK2, USP12, R3HCC1, ZBED8, TMEM129, OLFML3, LILRB1, CD320, CDAN1, CNKSR3, MYH14, MX2, USHBP1, RNF169, OPLAH, ITIH1, KDM4D, CYP2F1, CSNK1G2, ACP6, CARS1, MYH3, BCL9L, USP42, DENND11, SIN3B, ZDHHC13, ZNF45, NFKB2, WASL, INPP5E, NMRK1, RNF214, INO80B, GNRH1, PSMD8, DNM1, QDPR, COL4A5, KTI12, PLA2G2D, FBXL7, PYGL, E2F6, MOB1A, RTKN, SLC35B4, CAPRIN2, NPHP4, POLL, DOCK11, ZNF224, CLSTN3, BACC1, PTER, RASEF, KNCN, CYFIP1, CCNT1, MCM3AP, RERE, ZNF77, GSDMB, BMP2, ZKSCAN2, AGAP6, HDDC3, GTF2H5, NKIRAS2, SMIM7, SRGAP2B, AP3S2, MNAT1, SLC4A1AP, MYO3A, ZNF260, FAM24B, STX16, USP49, FGF16, DNAJC21, CCNL2, PLEKHF2, EXPH5, C6orf163, NUF2, ZFP36L1, NKRF, C8orf76, ORAI2, TCP11L1, LHFPL2, C2orf68, KDM8, TMEM126A, JAM3, ZSCAN32, TRIM6, PAQR8, CTNNBIP1, TRIM4, ARMC12, AP3M1, ARMCX4, ZNF26, GOLGB1, CYTL1, CHTF8, CCDC25, ENTPD4, ZMAT1, PSMD10, TBC1D3G, ID3, KRT18, COL18A1, EXTL3, ZBTB40, DVL2, BLTP3B, ZNF618, FUT1, KCMF1, ZNF839, PEX11A, VPS72, STRADA, DHCR24, SLCO1A2, DOCK2, EMC10, OR5L1, PTDSS2, TBC1D3H, POLR2J2, ITGA7, TMEM11, SLBP, ABHD18, ZFAND2A, CCDC102A, AKR1C3, ATP6V0E2, CLDND2, CEMIP2, IL18, TMEM208, OLIG2, RFXANK, SPEN, PRKAR2A, IGFL3, RCCD1, MIIP, USP14, PRAMEF7, GLUD1, ZSCAN9, GPC6, DNAJA1, HLA-DRB1, TBCA, PRDX4, MED27, ZNF84, AHCYL1, MRPL54, SLC22A23, FGF8, MIGA2, ZNF30, SELENON, ZNF630, ZNF564, C21orf58, OBSCN, LAMTOR3, RNF10, TRIP10, RBM41, PHPT1, FOCAD, TMEM31, RSAD1, PITX2, NTM, SCG2, GPR3, HSD17B7, C1orf116, MYC, MTURN, PPP2CB, LDAF1, CDHR1, WDR72, EVI5L, PM20D2, AJUBA, HADH, FARSB, LAMC3, CGGBP1, MEGF6, TGFA, DERPC, HYPK, SH3BP4, ZNF646, NUDT2, CD276, POLR2J3, CSRNP3, SATB1, CNOT9, GLIPR2, TFAP2E, EGR1, CYP27C1, S1PR5, ZNF223, CBY3, SETX, DGLUCY, DTD1, SMC1A, WDR27, EMC2, NCOR1, C2orf69, MCTS1, SLC25A37, AGK, FOXA2, PIDD1, TTLL6, UBN1, GUCA1B, TRMU, PTH1R, NAPB, KHDC4, EIF5A, TUBB3, TEAD4, PLEKHG4, STRIP2, RPS6KL1, PRDX6, DHRS4L2, APOBEC3G, PIGU, YTHDC2, RBBP5, ZNF594, DCAF11, ARAP1, TRPV1, MAGT1, SLC2A8, N4BP1, SNX12, YAP1, GPATCH4, TMEM205, DUSP11, ABHD12B, MAMDC4, MTRFR, DNAJC28, PIEZO2, SLC16A12, ATOX1, DGCR8, LEAP2, CORO7, NOS2, STIM2, ZNF318, HSPA1B
Column: mmc4.xlsx-Expression-unique_hES-Differential_Expression_Analysis_Unique_hES

Genes (1230): PFKM, NDUFAF1, MTHFS, TTC39B, ENAM, HTR3C, PTPRA, MYT1, LY6H, CARD6, TULP1, XRCC1, RPL22L1, NRARP, CHST2, TTI2, GPATCH8, IZUMO2, FUCA1, IRAK1, RAB5B, UBQLN4, KDELR1, ARHGAP21, TIPIN, SEC22C, RADX, DCUN1D4, OMG, TTL, UBA6, DNAJC24, GALNT9, TOMM6, UVSSA, GTF2F2, MAN1A1, LACC1, RRBP1, CNTFR, KHK, C3orf70, ECHDC3, HNRNPF, SESN3, SIVA1, RPS7, NOSIP, DOK5, PIGP, CDC5L, DDX60L, HSPA4L, MRPL20, TXNDC2, PCGF5, BACE2, DAGLA, UBE2E2, DCP1A, TXNDC17, PNO1, ZSWIM6, GPANK1, MRPL36, DRC11, NXPH4, REEP1, GPATCH3, TEAD1, CNIH3, RGP1, TNRC6A, TIPRL, AADACL4, OR9A4, TEK, SURF2, CAPN6, YBEY, ZNF112, RLIG1, CTXN1, AP4E1, RPL6, CDH23, CDH26, ZNF311, HOOK3, RTCB, PECR, WIPF3, HEY1, RPSA, PLAAT4, NUP62, AGRN, TASOR, AURKA, GLOD4, TRMT44, RGPD8, RFLNB, MVK, MARCHF2, TPX2, PTPN6, UNC13D, SFT2D3, APOL3, ELP3, RNF39, EIF5B, UTP18, ETNPPL, CLRN1, CDC45, GAL3ST4, ZFYVE16, FLOT1, RNF7, EYA3, NPPB, CDK5RAP2, C9orf50, RFX1, PLK1, ABHD15, FAM76B, PCDHGB6, MPG, SOD1, GMEB2, ITGA10, CABP7, SLC25A20, RHPN1, ECHDC2, PARD6B, PLXNB3, TC2N, ALDH1L1, FCGBP, CRYGD, PBDC1, DUSP6, DDX42, CD9, CABIN1, GSR, CLN6, KCNK2, ZNF664, PLPPR4, PGM2, SLC25A26, AGMAT, RC3H2, THY1, UPK1A, SIAH1, PDXK, TANGO6, ORM2, LRR1, GTF3C4, AKIRIN1, OSTM1, MBTPS1, TMEM141, ZNF329, MSANTD4, ECRG4, SRD5A1, DOCK1, TMEM181, ZNF226, LRRC4B, CCDC74B, FGF5, IFT88, RPS3A, SYNGR3, MEOX1, ACER3, ERCC6, GRWD1, RPL22, CUEDC2, TTYH2, DPT, LTAP1, CHD5, FAM110C, BHMT, KPNB1, HEMK2, ATP2A2, RPS26, ELF3, ZNF442, EMC6, TYW2, RPS17, PRKAR1B, CAPG, NGEF, CARS2, MICU1, FAM180A, C6orf132, DSP, MAPK4, PIGX, CYSTM1, PTK7, TEX14, LRRC1, PTPRJ, RASSF2, PXN, RBAK, SDHA, GAREM1, EPC1, TMEM54, SPIRE1, FLNB, HCFC2, QRICH1, CCDC74A, TUBB, SLC2A11, KIAA1191, C17orf67, BLCAP, EPOP, TMEM151B, CRYBB1, DNAJB14, CEND1, BCL2L13, LIAT1, RAX, ZSCAN18, RNF112, ETS2, NCCRP1, KDM3A, SHISA4, BCL2L11, CCDC126, MYBPC2, ITPKC, MAGEA9B, SHC4, INTS9, PPP1R3F, WDR7, DPF1, CNOT1, CSTF2, C1orf35, ZNF792, FECH, NANOS1, CDC34, COPS3, MRPL24, PDE6B, P2RX4, EYA2, AACS, DCAF1, CHN1, USF2, PRPH2, PIGG, INPPL1, ZSCAN31, DHRS7B, DRC4, DZIP1L, PSMD7, PLAG1, B3GALNT1, NUDT14, ESYT1, INSIG1, FTSJ3, PANK4, SLC2A5, COL9A2, DGKD, CLPTM1, STAT3, CCNG1, API5, SLC7A6OS, PLCB1, MAP7D2, KCNK6, ATP1B3, C6orf52, MRPS10, ZFP91, KDM6B, ACD, SVOPL, ALKBH7, PTMA, LZIC, ATP8B3, SAMD15, ANKRD49, NUP155, NR1D1, JMY, KCNIP1, ALOX5AP, ZZEF1, NIFK, C18orf21, AGPAT5, RAB20, MAP4K2, TMEM25, CIAO2B, RASD2, RNF6, RTL5, DCAF12, NPY, NECAP1, ENPP2, PTPN11, SPESP1, SETD7, ANO10, ANGPT2, CD46, TCEA2, CSNK2A3, KRTAP20-1, TOX2, CHM, PHLDB3, CSRP2, SYNE3, GPRASP1, ANKRA2, GDPD5, RPS6KB2, SMTNL2, HHAT, INO80, UBE3B, WIPF1, TBC1D7, ZNF626, ZC3H18, ZNF518B, ACTR2, CLEC4G, SERPINB1, MRPL51, RCN1, GNG5, TMEM250, FAM20A, CSPP1, PPP2R5E, EEA1, DNAJC15, SERPINI1, JADE3, TPCN1, ALDH9A1, NEFH, MRPL21, ZNF264, RCHY1, RWDD3, BEST2, RIF1, ZBTB46, AFP, CCDC85B, UBXN4, NELFE, GOLM2, ZNF17, CRABP2, CREB5, UFSP2, SATL1, SYT4, TRIB3, C1RL, ZNF132, GATA5, MTNAP1, MTDH, SHISAL1, GTF2H4, TRAPPC8, UCP2, RPL17, METAP2, BRPF3, ZNF345, BMP6, XKR4, TRPM4, SH3BP5L, MPI, ZNF680, RPRD2, MYBBP1A, BEST1, TMUB2, FBXO22, CTDSPL, GPSM2, ARMCX5, SLC25A28, CPNE8, ZNF300, CREG1, CYP2R1, TLE6, ST3GAL6, GPLD1, NDUFAB1, HOXD1, ATP11B, TRIM55, GTPBP8, NIPSNAP3A, TUBA4A, CHAF1B, SUV39H1, CERKL, TAOK1, MBOAT1, NUP214, CCDC68, CIAPIN1, SPP1, NCAPH2, SHC3, PRR19, DHRSX, ZNF135, PAK4, KRTAP7-1, MAP3K3, MARCHF3, GPBP1, AATF, MAN1C1, DIRAS1, CLCC1, NCALD, DNAJC4, GSTA2, EGLN3, BCAS4, PYCARD, ASMT, CTNNA2, TOE1, TRPS1, MIB2, RNF5, GINS4, DNAJC19, LRFN1, ARL5A, PHYKPL, TRIAP1, SLC7A6, METTL17, IGSF5, SOX10, RPS28, ZNF823, CRY2, MFAP1, GPR183, ARL5B, MED25, ACSM3, PCBD1, IFI27L1, NDUFV2, POLR1G, CENPH, PRKRIP1, SF3B1, KRCC1, EXTL2, KMT2E, GMIP, SLC10A4, C1QTNF4, PJA2, FBXL20, DPYSL4, TMEM51, TGS1, PGAM2, HNRNPM, TMEM234, BIK, ADSS1, SLC22A5, CST1, KRAS, ABCA1, MRPS17, DNAJC8, MRPL1, IFT56, HELB, RET, ABCE1, TOMM34, TMEM183A, RABGAP1L, TTC27, PCED1B, NR4A2, D2HGDH, MTMR14, SOCS3, HLA-DMA, POTEE, MKNK1, NCOA1, CFAP77, ZNF551, RPS9, COX6A1, GAB2, ARCN1, GNPTAB, YJU2, TATDN2, DDX46, TATDN1, NUDT7, PEDS1, MED15, COL6A1, TFG, ACTRT3, JAKMIP2, OLFML2B, SPATS2L, SRSF3, ACER2, PARP14, DPPA3, WBP1L, NR6A1, ERP44, FAM131A, FAM168B, PPP1R13L, FOXI2, ZGPAT, PHF21A, CTRL, ITM2B, FBXO36, ARHGEF18, C11orf52, YKT6, PTPRN, PTRHD1, LETM2, PIP4P2, FOXI3, VSTM2B, RHOQ, IDH3A, TALDO1, DVL3, NDST2, MFAP5, SMN2, KIFC1, DBP, ZNF425, RAB3GAP1, RYBP, MRPL37, LNX2, GLB1L2, HUS1B, USP53, FBXO30, NDST1, ARHGAP22, PES1, POC1B, CDIN1, BBS2, HUS1, PYGM, COG3, ZNF484, H6PD, UBIAD1, MINAR1, ANO9, ALKAL1, CCN5, DIABLO, CCT6A, CDH2, CMTR2, NXPH2, ZFPL1, SAV1, FABP7, TMEM80, TMEM258, F8A2, ZBTB21, KCTD6, CTBP1, RPP38, ARFGEF3, AKR1B1, TOGARAM2, MRPL15, ZBED1, CARHSP1, NLGN3, ZNF670, HNRNPR, RSRP1, AMDHD2, TPI1, SACK1D, TKFC, FRZB, FEN1, IRX4, MAML2, CDKL3, NIPAL1, HAX1, DPYD, IFT57, SLITRK5, SMAD4, ANKRD50, CD1C, SSPN, BIRC3, WDR77, MMACHC, CCDC80, NAGA, SIRT4, EXOSC10, IGFLR1, FKBP14, PDGFD, ZNF37A, SLC14A1, IQCN, PPM1G, FKBP15, ANLN, ZMYM1, NLGN2, CCT5, C19orf33, FAM216A, RSF1, POLR2F, C1QL1, ELP4, XBP1, DPY19L1, PSAP, ZNF275, NME1, MTMR2, KLF10, CEP15, AGPS, C5orf46, SSBP2, TBK1, OPCML, ZC3H8, TBC1D8B, FAM120B, NAP1L1, RIPK4, HINT3, CNPY2, CADPS2, GUF1, ITGB5, CYP1B1, SGPP1, CASP3, SGSM2, GHDC, ATP5ME, IGSF8, MRPS7, SLC75A1, ECI1, PPP2R3A, TMPO, TCF15, CPLX1, DUSP4, SH3D19, PON3, HDAC7, RETREG3, P2RX2, REEP5, FAM3A, ALPG, SLC39A6, ICAM5, PLK5, PNRC2, POGLUT2, IFT140, RFC5, SORD, DCTPP1, UROS, CYRIB, C4orf46, FAM20B, RHBDL1, PWP1, ADIPOR1, GLB1, MYG1, SAMM50, ISOC2, RBP7, SUSD2, USF1, HOXD9, PLEKHH3, FN3KRP, LRAT, SERPINA10, HOXA13, ATP4A, CDKL2, NDC1, GEM, ACADVL, LCTL, MRPL58, EFCAB14, PTGFRN, COQ9, CLASP1, SOHLH2, VPS33A, ARRDC2, NDUFV3, SLC9A7, TM9SF4, ANKDD1A, NT5C, ZCCHC12, SLC20A1, NRG3, ASCL2, WDSUB1, ECD, CAMK2B, C10orf67, VSIG1, HERPUD2, PRR35, ACCS, RTL10, RPS12, CXCL6, CREB3L1, LSAMP, PRRX2, CDC26, MLLT11, DDOST, ASIC2, CMC2, ZNF765, TMEM151A, PEPD, LZTS2, SKAP2, AGFG1, PATE3, TTYH3, ADCY3, RPS3, KLHL36, IL17D, SATB2, MRPL50, LIN7A, EEF1B2, WWOX, ING2, TNFRSF21, ISL1, PKNOX2, CDC20, VPS45, QTRT1, EPHB2, DNAJC14, SLC25A10, TMEFF1, KXD1, MICALL1, HOXD4, SESN1, SCAMP2, BLOC1S6, TSGA10IP, LRRC3B, TMEM18, MCUB, XPA, ERMAP, NPR3, LMAN1, CD109, ZNF83, EFNA1, RDH11, NUB1, FEZ1, ANKRD52, MTMR7, RNF115, ENTPD7, GIT1, RTRAF, UBTD2, GNPAT, PYY, IRX3, SWAP70, RPL13, PTPRC, FA2H, AGAP3, ALDH4A1, ERBB3, SH3BP1, MIDN, EIF2AK1, SPINDOC, STX8, UBR1, BNC2, GNG8, WNK1, DCUN1D5, RBM26, LMCD1, LDOC1, ZNF860, RASD1, ARRB1, NALF2, PPIE, LPCAT1, EMID1, SCRG1, JMJD8, NAA35, ALPK1, POLR2A, NDUFB9, RPS6KB1, HHEX, EPHB4, RPS5, CNBP, WNT2, ASAH2B, USP3, DDRGK1, REPIN1, CABLES2, PDE7B, BAGE5, MAGOH, DYM, DRAM2, FAM124B, EPN3, MRPL44, YTHDF2, LRRC58, TPST2, RASSF7, PHF7, SCNN1G, SMIM14, PTGDS, R3HDM2, ABL1, GPRIN1, ABCB10, HAVCR2, CSTF2T, CDK12, PTPN14, PHF19, SRGAP1, ID2, TRNP1, BMP4, MEN1, ARPP21, PTCH1, CACTIN, VPS25, CUL7, SRSF12, RBFA, CORO6, SNX1, SP110, ACAD11, USP1, CARD8, CERT1, DNAJC25, ZNF395, INCENP, ZNF248, ZC3HC1, GGT5, TMEM171, DPH3, ASNSD1, FOXM1, SIRAL1, SLC1A4, PLA2R1, NPRL3, STARD13, RUNDC3A, MED6, POTEF, FAR1, MAX, CPEB4, MYO9B, AIM2, H4C9, VPS37D, ITGB3BP, SLC1A1, NKAIN4, CYP2E1, ATP2C2, SLC25A22, PDIA6, C1orf115, CALHM5, MRPL42, SPATS2, NEDD9, OXCT2, VAV3, THUMPD1, DHX37, CISD2, PIAS4, ZMYND15, NRN1L, ADAM15, CYCS, UBA2, PHF20L1, NGDN, DOCK7, BOK, UTP23, LIPT1, KIAA1143, HCK, PCDHB5, PHF13, KRT81, RBIS, IL6R, HS3ST5, TMEM217, TMEM44, LTV1, MEGF9, RASA2, CRISPLD1, SPTBN2, ARID5A, PURB, LNPK, NRXN3, PLPP2, SORBS1, ATP5MJ, ATP6V0A4, ACAA1, EFHC1, RAB37, DOCK10, NT5DC3, HPSE2, CIART, P2RY2, ZNF326, PRPH, ZNF653, TFDP2, APBB1IP, CHRNA3, RAPGEF3, FBXL6, CALY, PUS7L, TMEM168, EPHX2, SLC6A8, TMEM132A, GCNT1, NOX4, FBXO2, KLC1, TTC7B, C10orf88, CDC42BPA, ZCRB1, BZW2, SREBF2, SIRPA, FST, FEZF1, KCTD18, STXBP6, CHFR, COMMD1, ZNF543, JAG2, NCR3LG1, UROD, SOWAHC, MACROD1, GTPBP6, MED1, C1QTNF6, TMEM35A, SPINK2, GLCCI1, BEX3, ZNF263, QPRT, APTX, COP1, NMRAL1, ASPHD1, SLC29A4, U2AF2, UCMA, GJA1, SLC5A3, GET4, NUP54, KCNJ8, GPHN, NRCAM, POLDIP3, RSPH4A, RAD50, C1QTNF7, RPL36, TRIM39, SHANK2, ACOT2, FOXO4, PPP2R1A, MED11, LONRF2, POMC, DNAL4, MPP1, RASAL1, MMAA, UBE2I, ISM1, SARM1, ADISSP, EML2, LRRC42, LSM3, PLD3, FCGR2A, KCNMB4, GPX8, POLA2, STT3A, ACTL6B, ST8SIA5, FAM133A, CDCA8, GRIN3B, QNG1, FNDC5, RTL8A, ATRIP, NIT1, HS6ST1, PSME1, TBC1D22B, CEP162, NDE1, VARS1, KIZ, JAK2, RLN2, KIF20B, USO1, ZFYVE21, RPL7, PRR4, PRKCB, RPP25L, ALDH1A2, NYNRIN, CYP4F22, POSTN, HARS1, MANF, PAG1, RBKS, PRRG1, SMOC2, MYO10, RPS29, OR8B12, RAD21, NDUFA6, ZBED2, JHY, FAM20C, CD70, HIRIP3, C6orf62, RPL31, KANSL2, MEIOB, CALCB, MSN, PPP2R2A, ATP5MC1, ART3, EMC9, DPEP3, COA4, TXNIP, IRX5, RSPH9, XYLT1, ZNF511, ABCD1, SNAI3, TRIB1, FEM1C, SPG7, ZNF385B, CD1D, PLCH1, RRP15, HLCS, IFI30, SCN4B, POP5, ANXA3, GCH1, LRRC61, NACC1, EXOC5, GALC, TENT4A, ZNF23, ZNF556, SFTPD, ILRUN, PAH, FAM181B, CMTM7, PNMT, CFAP68, LTO1, FNDC11, KMT2C, ACP5, TRPC6, RIMOC1, R3HCC1L, INKA1, GOSR1, FAM117A, NRTN, RIN1, CFAP96
Column: mmc4.xlsx-Expression-common_OSK_AOX15-Differential_Expression_Analysis_Common_OSK_AOX15

Genes (1104): TYMS, DBF4, CCDC77, GAS2L3, INAFM2, PGRMC2, AZI2, MIMS1, ERH, H2BC1, GNPAT, ACTR1A, SMARCAD1, VIPAS39, UBL7, TMEM69, CDK13, PPP2R3C, ZZZ3, NDUFB5, ZNF566, EIF4B, ZNF146, ODF1, CENPL, RBL1, ZDHHC20, LENG9, CXADR, TEX10, MIIP, TTC23, PSMG1, TMA16, POGLUT2, ZNF33B, PIH1D2, HIVEP1, ZNF416, MASTL, METTL2A, ADSL, PET117, KRTAP19-8, ZNF235, PRPF38B, JKAMP, DNAAF4, CENPC, CTBS, CENPO, ELP2, EFS, PPP2R5A, DHFR, POLB, DCAF1, DNAJB9, TSTD3P, ALG5, TXN, ECD, LSM3, CRPPA, HAS2, RPL36AL, ZSCAN9, ZNF408, NSUN3, LIPF, ATXN3, NICOL1, PRPF4, ZDHHC6, TXNDC17, TTC21B, ABHD5, TTC32, OIP5, ZDHHC16, H4C7, YY1AP1, ZNF302, COPS7B, HMMR, PPIA, HNRNPA3, EIF2B4, GINM1, NHLRC2, PDCD10, ADAD1, FRAT2, DUSP12, LNPEP, ZNF551, ZNF460, ZNF780B, CDKN3, INTS13, TPTE2, NDUFS1, EXD1, ID1, MYO19, QPCTL, COG6, CEP70, BUD13, TM2D1, EXOSC8, ZFAND6, CCP110, AMD1, UCHL5, ZBTB1, MPV17L2, PIGH, LRPPRC, ALDH1B1, SETD4, ATP5PB, CDC42SE2, MON1B, TFAM, FDXACB1, ORMDL1, IFNA13, PPA1, ZNF695, ZNF254, RELL2, ZNF324B, CLDN23, EMC2, PRAMEF22, GUCD1, TMEM43, ZWINT, PRDX5, DDX4, COX8C, MPLKIP, RBBP9, MRPL49, OR2D3, PSMB6, TPR, SLC25A32, BKGD, ADAT2, SNRPG, IQCB1, DCAF7, LCMT2, RBM23, METTL4, MEMO1, MTX2, CDRT15, ZNF805, KDSR, NUDCD1, NFKBIB, KCTD9, VSTM2A, PDIK1L, RNF152, DERL2, RPL21, FANCF, GMPR2, TUBG1, TIMM29, LYG2, RPS25, ZNF354A, LRP10, SMIM26, EIF4G2, OR2G2, PNPT1, STK11IP, TENT2, DYNC2I1, MIS18A, CDIPT, AGMAT, LYPLA1, GOLGA6L7, SLC17A5, BAG1, RPP40, ZNF174, METTL17, ALMS1, RPL18, OCIAD1, SON, GRSF1, PPM1A, SPINK9, OTUD4, EFEMP1, CDCA7L, SUZ12, ERGIC3, TRMT13, ZNF546, PPID, PPIP5K2, PIAS3, IGSF8, SLC18B1, SAP18, H3-4, NUP54, UBE3C, ZNF215, TAS2R43, RASSF7, MSANTD4, COPB1, UQCRC2, NEDD8, SMC2, ELOVL4, DUSP18, MAD2L1, ZNF140, YARS1, CKAP2, FBXL6, TAS2R7, KCNJ8, TRAIP, PRKAB2, RHNO1, ZNF426, PNPLA8, ZNF331, PTRHD1, PTTG2, ZDHHC13, SIKE1, CDS2, H1-4, PSME2, RTTN, PPRC1, DPH2, ALAD, H4C3, AP4E1, LRR1, NOAZFP, TMCO1, TCERG1, FAM91A1, CASP9, IFI27L2, SPATA1, TRAPPC6B, GPBP1L1, ZBTB3, H2BC15, DPP3, TRMT10B, SEC63, THOC3, TKTL2, TRAPPC13, EBAG9, SRSF11, ZNF613, PDHA2, PPP4R3A, SNRNP48, H2AC6, ARFIP2, APH1B, FAM227A, CFAP52, RPL34, CCDC122, RASA4, REXO2, SPR, ZNF227, RGS21, NEMP1, MICU2, RSL24D1, RPP30, FBXO22, C4orf46, GTF2F1, ADAM9, KAT8, ARRDC4, FAM221A, SAP30L, ANXA8, DNAJC10, CEP152, IGSF3, SAP130, SUPT4H1, PAXBP1, GLOD4, MIF, FST, ACTR6, MAPRE2, RPUSD2, CHPT1, N4BP2, PGD, FAM25A, ROMO1, DHFR2, DAP3, AKAP5, NACA, CASP7, ZNF43, OGA, ZNF563, ZC3H15, LRRCC1, GOLPH3, SLC30A6, ABHD13, ZBTB8A, ING1, TMEM116, LIPT2, H2AC15, NCOA3, ZFP36L2, HAP1, ZNF503, RAD23A, PILRB, GIT1, RCE1, USP15, FAM161A, IDH1, THAP2, ROCK1, GPRC6A, WBP2, MROH8, TMED7, POLI, RELCH, C2CD3, NT5C3A, ERCC3, ERAP1, LRATD2, GLB1, CFAP96, SH3BGRL2, AP1G1, RABL3, NUP62, ZW10, HAUS8, DHODH, MAP3K7, MEA1, TBC1D17, GRAMD1A, BOD1L1, ZNF594, TRMT10A, DNAH9, SLAIN1, CIAO2A, MAPK7, GFPT1, PCLO, RNF10, PTGS2, GPN3, EXOSC4, THOC1, TMPPE, WDR75, ATF1, JAK2, ZCWPW2, FARSB, RPL26, ZNF224, KRABD5, ATOX1, PIGU, MEX3C, ARPC2, JUND, PSMA3, MUTYH, LARS1, TRAPPC8, PDCL3, TMX4, PPP4R1, BTAF1, POC1B, ZNF821, H2AC13, STXBP4, WDR12, ANKRD49, GPN2, TRIAP1, CPSF2, KRT33A, LMBR1L, LURAP1L, LMNB1, ESF1, DDX19A, TMEM170A, PPM1D, ATPSCKMT, TSLIG3A, TYW5, ATAD1, ACAD8, SAMM50, TAF1D, SEH1L, MAP3K2, RHEBL1, DIMT1, TRIM28, ZNF165, GOLT1B, SOX4, PSPH, RPL30, KCNV2, KIAA1191, KRTAP1-4, CHSY3, RC3H2, SLC36A4, STK33, UFM1, RECK, TCEA1, TAS2R10, RNF181, CCDC66, RPS27, MRPS16, CAMK2N1, TMEM256, C3orf38, SCLY, TRMT6, GALT, HAT1, FAM114A2, RPS29, PXMP2, ZIK1, TAF9, EIF1AD, LDHB, C8B, RNF32, ADH5, ZC3H13, RPS27L, SS18L2, NOL11, WBP11, OR11G2, RAB8A, TMEM167A, ATP5PO, PALB2, ERCC8, PRR3, CCDC14, KATNAL1, SEC23B, FASLG, SLC25A36, ALG8, ZFP62, MED25, NECTIN3, TSPYL6, ACOT1, SFR1, CITED2, CGGBP1, CHTF8, HAUS2, EIF3I, LACC1, POTEM, CENPU, ZNF816, ZC3H6, RBM48, TM9SF2, FUS, SEC61A2, CATSPERD, NOMO2, LRRC37A3, PTTG1, DMXL1, ZNF852, C1D, FAM174C, ZBTB5, MTF2, HACD1, PLEK, UBFD1, BTBD8, ASNS, ARGLU1, PREPL, ATF2, CLSPN, H2AC4, GPHRA, RASA2, POLR3F, RLF, GFOD2, SKP2, IST1, HELLS, RCC1L, BRINP3, SYNJ2BP, SERAC1, EIF3CL, KRTAP4-12, PLK4, PIK3C2A, DCPH1, SEC22A, DZIP3, SNRNP40, MAT2A, TRIM37, IFT25, MKI67, ABHD11, APAF1, PRIM1, LPAR2, KIF9, CCDC82, COA6, LCORL, ZNF770, BRIP1, PSAP, HMGB1, NUP42, GID8, SIRAL1, RAD51, SMIM15, PHTF1, SUV39H2, GTPBP8, PMCH, WDR3, MYBL1, ART5, STK36, HFM1, B3GAT3, BRI3BP, MARK1, GMNN, RPE, BRD10, HAUS5, TMEM147, ERO1A, NBPF11, LRRC40, MMD2, MEIOC, ZKSCAN5, ORC1, GOLGA4, DCAF13, TMEM191C, ZNF8, PKN2, NDUFAF8, INO80D, CLDND1, KIF23, OR2F2, ANKRD36, PRPF3, MAGOHB, KLF10, CDC23, CPSF6, TEX9, ATP5MK, DDX20, CTLA4, CCDC54, ENHO, GGCX, CHMP5, MED6, PNN, PTPMT1, GGH, MYSM1, NCBP2AS2, CPEB2, ZNF691, CEP83, HIPK3, NBPF20, NEUROG2, ZNF888, PKIA, MIS12, MRPS31, DDX18, EIF3A, ZSWIM8, DMC1, ZNF561, EXO1, MED7, MTIF3, CNOT3, DONSON, DHX57, BRD8, SF3B4, GTPBP10, USP8, IMPA1, BBS4, TAS2R13, KPNB1, PUS10, ZMYND12, HSPE1, RBM39, TAS2R5, HMX3, AGPS, ATP13A1, USPL1, MRPL46, SLC39A9, CMC2, MTMR2, SACM1L, ARL5B, RPAP2, HEATR1, TRIM46, CPA3, ARG2, MRPL12, ZNF791, H1-2, MANF, ATAD2, ZCRB1, CYP51A1, RMI1, COL4A4, BLZF1, NDNF, DPH5, POC1B-GALNT4, NEK1, PLIN3, ZMPSTE24, CCDC90B, CENPW, MYL12B, MAK16, USP1, MTG2, FKBP3, GTPBP4, XRCC4, MRPS5, MRPS33, ZBTB2, ARCN1, RAD21L1, FAM76B, NXPE3, CRABP2, CCDC59, TMEM183A, STX10, SIX4, C5orf22, ZNF136, VAMP1, CAAP1, TBK1, H2AC18, CAGE1, BTG1, FAM149B1, NUP88, CCT4, SURF2, ELOVL6, ETAA1, KRIT1, NDUFB3, ERO1B, CAPNS2, ZNF544, IK, ODF2, ROGDI, PRSS35, WASHC4, EID1, TRMT1L, H2AC11, FH, LMBR1, WAPL, OR5K4, TNFSF18, AMZ2, DDI1, URB2, RNF146, RBCK1, METTL25, PLEKHM1, TRNP1, PNISR, RPS14, TIMM17A, IDI1, NADK2, LYSET, HACD2, LRP12, MRPL17, TOE1, VPS50, WDR93, NUP107, TMA7, ZNF614, OR7A10, STRAP, HEATR3, PRPSAP2, CCNE1, RECQL, RBX1, RAB11B, ALS2, CWF19L1, RGS13, WAC, CEP95, BANF1, TOR1B, PTGES3, IFT74, DBI, RESF1, FOXD4L5, TMEM41B, PEX13, MCEE, UBE2V2, VPS26A, PCM1, KIF20B, ACSM6, EMC7, XRCC2, COX6B1, CSNK1G3, ACTL6A, UTP6, RP9, GFUS, TAAR9, USP49, PRRG4, LINS1, STRIP2, DPY30, FOXRED1, TFPI2, AURKB, NUP155, TUBA3D, SOCS6, FAM185A, MRPL47, ARF6, TOMM7, DBR1, EIF6, ZSCAN25, USP33, ANKZF1, LRGUK, PLGRKT, FAM168B, AP5M1, SWAP70, CCAR1, HSD17B11, RPL15, CCNG1, C18orf54, HSD11B2, LRRC70, ETFDH, VMA22, DENND2C, PDSS1, DIS3, TRA2A, SMARCA5, CD55, MRPS30, GLUL, NDUFA3, ITGB8, SIAE, ATG3, PTRH2, PIK3C3, ZNF256, ID2, CMTM3, NUP37, SNX5, H2BC21, KIR3DL3, HSPH1, NEK2, SAT2, RPS21, LSM1, ZNF18, CPB1, AASS, YAF2, TDRD15, FAHD2B, STARD6, RPAIN, BCAS2, RAD17, IGIP, DCLRE1A, RNF31, MED28, DLG1, HS6ST3, C14orf119, DFFA, CPT1C, QTRT2, RBM15, UGDH, TSEN54, THAP5, CCDC88A, FANCM, ZNF616, CCDC191, VPS26C, SMIM21, PRR11, RUMY2, RPL27, CWC25, HYKK, SLU7, ELAC2, MYC, OTUD6B, ASPM, CUL2, UBXN4, DTD2, CEBPD, CNDP2, BNIP1, ZBTB6, PTCD2, CDC26, NME6, RNMT, BECN1, CXCR4, EARS2, ZNF564, BAX, MLANA, ZSCAN16, CENPN, CCDC73, FMC1-LUC7L2, KPNA2, GART, CWF19L2, POLL, ACTR5, CAPNS1, FBXO7, RBIS, NOL6, TMEM59, API5, UTP3, CPNE8, NEMF, CCNDBP1, HELB, ARL6IP6, SIRT1, HNRNPF, EIF2A, RAP2B, ZNF35, FBXO11, ODR4, PSMA2, TAS2R50, FANCL, GPR137C, GTF3C3, FBXO9, CSTB, VPS37D, RBFA, TAF4B, RUMY1, C9orf72, CKAP2L, MORN4, MSL1, AHSA1, GORASP1, PDC, ANKRD36B, ZNF281, EMC6, MRGBP, CENPK, ADH1A, DCUN1D4, RPUSD4, CTC1, ALDH5A1, METTL1, SLC25A4, KRTAP4-4, NSUN2, FKTN, SGTB, PIP4P1, ALKBH1, NETO2, AQR, SPAST, YES1, XRCC6, CTXN2, MDH1, PHOSPHO2, TDP2, ZNF180, ZNF326, ACP6, RAP1B, ITGA10, PIGW, CKS1B, PPIL3, VPS45, USP14, GOLGA6L2, SMCO3, ZNF57, PRPF38A, H1-10, PRKAA2, HNRNPA0, WASL, RANGRF, UQCR11, CSNK1A1L, H2BC11, PLAA, FYRD1, ARHGAP11A, ZNF425, TMPO, NBPF9, NKTR, PPME1, LTA4H, BRCA1, TSEN34, PCNP, ILF2, MTRF1L, GPR171, RTN4IP1, COA5, ICA1L, HARS2, GKAP1, ISM1, SIMC1, XCL1, COL10A1, HAX1, CSH2, CCDC138, ATP6V1C1, HNRNPA1, PLEKHG7, UBE2C, BCS1L, ARMC6, SOCS4, FAM131B, RPA2, UBA52, VTA1, TM2D2, TRIM23, PDCD2L, LARP1B, THYN1, DESI1, PIK3R4, NKX2-8, CSKMT, RNF139, AZIN1, FABP3, IFIT1B, NCBP2, NPM1, HORMAD1, FXYD5, FAU, CLEC9A, KIAA1586, RETREG3, SCRG1, CCT2, S100PBP, KRR1, ARL2BP, C19orf47, GTF2H1, CEP350, SYPL1, GEN1, CEP57, RHBDD3, HSF2, C1QL2, RCN2, ABCB10, PNRC2, CAPZA1, MRPS18C, ARL17B, EFCAB6, CCDC51, ARL6, NPVF, TRMT112
Column: mmc4.xlsx-DMR-unique_OSK-symbol

Genes (13): PLEKHA1, OR9I1, H4C6, ZNF677, VN1R5, ZNF141, H4C13, IRX1, FOXG1, CBR1, POLR2J3, OR1J4, ZNF493
Column: mmc4.xlsx-DMR-common_OSK_hES-symbol

Genes (12): OR2B2, PLA2G10, ZNF850, NPIPA8, H1-3, UGT2B28, OR4B1, OR8H2, SMR3A, GOLGA6C, OR3A2, OR8U1
Column: mmc4.xlsx-DMR-common_AOX15_hES-symbol

Paper: PMC7394916 (part 3 of 3)
